Source: Rummagene, which extracts columns of genes from supplementary tables. Genes are given as human symbols even where the study used another organism, and not in the table's order.

Genes (74): AHCY, ALDH18A1, ANXA2, ASAP2, ATP5F1B, BAZ2B, BPNT2, CALML5, CASP14, CAVIN1, CFAP43, CPT1A, DARS1, DDX5, DSC1, EEF1G, EIF2S3B, EIF3I, EIF4A1, ERLIN2, EXOC5, FBL, FLNC, GBE1, GTF2I, H1-2, HBA1, HNRNPDL, HSP90B1, HSPA1L, HSPD1, IGF2BP2, IGLL5, LARP1, LCN1, LGALS3BP, LOX, LOXL2, MAP4, MTHFD1, NUCLEOLIN, OGDHL, PABPC4, PATJ, PDIA3, PDIA6, PKM, POFUT2, PPL, PRMT5, PTBP1, REPS2, RPL18, RPL24, RPL26L1, RPL7, RPL7A, RPN1, RPS3A, RPS4X, RPS6, RPS7, RPS8, RSL1D1, SEC61A2, SLC25A6, SRSF6, SYNCRIP, TGM3, TIAL1, TRA2A, TRIM21, TUBB6, UPF1
Column: mmc2.xlsx-proteins-Gene; mmc2.xlsx-proteins-Gene_1

Paper: PMC11261005
